Paper: PMC7189607
Source: Rummagene, which extracts columns of genes from supplementary tables. Genes are given as human symbols even where the study used another organism, and not in the table's order.

Column: bsr-40-bsr20192920.nxml--Gene_symbol
Caption: (Table 2), and 695 target genes of Tripterygium from the TCMSP database were verified (**Table 3**)  Information for target genes of tripterygium from TCMSP databasePGRNCOA2CHRM3CHRM1CHRM2ADRA1BGABRA1GRIA2ADH1BADH1CLYZPTGS1SCN5APTGS2RXRASLC6A2KCNH2F7CHRM5CHRM4OPRD1ADRB2OPRM1NCOA1ADRA1AADRA1DNR3C1RELASTAT3VEGFABCL2FOSCDKN1APLAUTNFSF15JUNCASP3TP63MAPK8STAT1CXCL8MCL1IL2IFNGIL4CD80CD86CXCR4BIRC3CD274IL23ACCR7CD1ACD40CD14C3VTCN1NOS2ESR1ARPPARGKDRPYGMPRSS1PPARDNR3C2RXRBACHECHRNA2SLC6A4BAXCASP9CASP8PRKCAPON1MAP2IKBKBAKT1AHSA1MMP1HMOX1CYP3A4CYP1A2CYP1A1ICAM1SELEVCAM1NR1I2CYP1B1ALOX5HAS2GSTP1AHRPSMD3SLC2A4NR1I3INSRDIO1PPP3CAGSTM1GSTM2AKR1C3SLPIADRA2ASLC6A3AKR1B1LTA4HMAOBMAOACTRB1ADRB1ESR2MAPK14GSK3BCHEK1CCNA2MMP9TIMP1CREB1PLA2G4ACD163EPHB2
Genes (668): AREG MMP2 LEP THBS1 OCRL ST3GAL4 DNM1 NAGLU PXN PLCG1 SDHA CDKN1B VEGFA TGFBR2 HSP90B1 P3H1 LGALS3 MPV17L H1-5 GAPVD1 SEMA4C PIK3CG SMARCAL1 BID HMGCR ARSB MTOR CD40LG NFKB1 MMP9 PDGFRB NTRK2 CLCNKA GLA CD36 ADIPOQ CFH RET ACTL7A CD2 FASLG CES1 ARHGAP24 ALOX5 TGFB1 GABRE ACTL7B PAX2 ALG1 CYP3A5 HLA-DQB1 CXCL8 NES CLCN7 ZFYVE9 SLC25A17 BDKRB2 PECAM1 LTA4H AXDND1 LGALS1 UMOD CLDN1 WASL IFNGR1 E2F1 IFNA1 CUBN IFNA2 RELA TNFSF11 LRP1 ETV7 GFER VCAN ACACA HIPK2 CCR1 CD4 SYNPO CNR1 EREG ATP7A PRKCD NFKBIA KRT8 CAT BDNF MAPK3 SLC2A1 C4A P2RX4 EDN3 CTSL PYGL HGF MAX KNG1 ACTB TJP1 CASP8 ZNF274 NRP2 KIRREL3 CEBPA SP1 CDKN1C VLDLR AGTR1 CD151 PLA2G7 ATF3 VASP ELP1 KIRREL2 NR3C2 SALL1 NR1H2 MYO1E CLDN16 LAMA5 ADK TRPC1 LMX1B STAT3 CXCL12 NOS3 LCAT IL17A RB1 CDH17 IL6 SMAD6 TAT SNX9 ADCK2 SOX9 TLR3 BAX CCNE1 ANG MBL2 HHIP COL4A1 CASP4 COL4A2 YWHAQ PARVA GNE LMNA FAH DNAI1 CDH2 ZFY CD80 MAPK8 PDLIM2 SERPINH1 OSGEP ALG13 AKT1 LRP6 PLTP ADORA2B RAB3A TG AFP IGF2 PDGFB AMH SLC5A1 HPX CA8 ELP2 CCNA2 MMP14 ABCA1 LTBP1 NFATC1 CCND1 PRKCZ TP53RK CAPZA1 GALK1 CASP7 TIMP1 BMP6 PPARD CSN1S1 EPB41L5 ACTN4 ACE NPHS1 ESR1 PDPN CTNNB1 VWF PDGFRA IGFBP2 COL4A4 TRAF6 SIRT1 CABIN1 SDHD KRABD4 ABCB1 PODXL NOTCH1 VTN HSPB1 SDK1 CMIP TGFBR1 TECPR2 MS4A1 FH NOTCH2 SEMA3A GNA12 RHOD TNC KANK2 TFRC SCGB1A1 AGT ADAM17 TRAF3 TIA1 LYZ CHKA DDIT3 FAS CAMK2B COL4A5 PARP1 PLAT GREM1 TLN1 TGIF1 SPHK1 MYH7 PCNA TSHR RAC1 HLA-DRB1 MYC CCR2 TNFSF12 STAT1 MTHFR TIMP2 MLXIPL THBD ARHGDIA ALDOB BAZ1A ACTN3 FOXO3 EEF1A1 CDC42 TRIO HYAL1 JAK1 FMN1 IL7 ITGAV CCL2 GGT1 TSLP SMPDL3B SPP1 CLU APOL1 GNS FCAR CD24 CTSD MYH9 TAGLN PPARG DKK1 STMN1 CD79A LECT2 ESR2 NID1 ADAM19 ANKFY1 WNT1 CASP1 USF2 MMP3 EPO PON1 HPSE IL12B YWHAE PFN2 ANGPTL4 SMAD7 IGFBP3 NRF1 VPS33A AKR1B1 STK16 CIAO1 MSR1 CDKN1A NRP1 PTK2 NUP133 NGF MAP2K1 CPSF7 SMAD3 KRT18 CSRP3 SELP MET TF ACVRL1 PLEKHH2 WDR73 SRC A2M ACTN1 IGF1R PDGFD MAGI2 MPV17 CLCN5 LAMB2 NTRK1 RHOA FYN UBD WT1 LHX9 NUP93 TIMM8B C5 YIPF3 LRP2 LAMB1 PHKA2 GALNS COL8A1 PIK3CA CAMP INSR TTC21B IL33R LNPEP S100B DAG1 COQ2 CTSB SGSH SOD1 CCL3 NDN ELP3 BCL2 FAT1 FGF2 HBEGF PTEN PROM1 ASTN1 IL4 TLR4 SMAD2 ZNF592 DGKQ SRY ALAD TGFB2 PLG HIF1A TTR DIAPH2 OLR1 PLAUR NR5A1 AGER CTLA4 CXCR4 FABP4 PTK2B MPZ PTPRU LIPC TNFSF13B AGTR2 GUSB PRKCB CDKN2A PROS1 IGFBP1 EGFR LCN2 PITRM1 EGF TGFA S100A4 ITIH4 CTNS TRAF1 GH1 IFI27 NLRP3 HDAC9 SMARCA4 VIM TMEM127 GFPT1 COG2 ICAM1 NUP107 TRPV5 SEC61A1 SDHB CST3 IL13 ACHE USF1 MUC1 G6PC1 SDHC IDS EDNRA INF2 ANLN ZYX IQGAP1 GATA3 CCL4 CX3CR1 NR1H3 COQ6 G6PC3 AZGP1 HP MIF TNF ZMPSTE24 IL1B BRAF ECT2 ATL1 SP3 JAK2 LRP5 LTC4S UTRN LAGE3 WTIP NPHP4 TNFRSF11A NOS2 CSF1 RIGI MPO VCAM1 SCAP SGK1 TLE4 APOE GPX3 CYP3A4 BPI TNFRSF6B SDHAF2 VHL GNPTAB PDGFA COL4A6 FN1 CDK5R1 KDR RAP1GAP ITGB4 SERPINB7 ATP6AP2 IL2 MAP2K2 COL4A3 IL10 ANXA5 MME RBP4 TRPC6 INS HRAS KLF15 APOC1 PAFAH1B1 AKT2 IGF1 ANTXR2 PPIB RPH3A PLCE1 IRS1 ECE1 GDNF DES MT-ND2 NCK1 HSPG2 HDAC3 USP19 AGRN LPL CHIA AR HPD HEXA MKI67 MAPK10 PLAU CRB2 MT-CO2 EYA1 ACE2 SNF8 HDAC7 TNFRSF12A F2RL3 DDN GIPR MAPK14 B2M CYCS EMP2 ENPEP ENG BMP7 CR1 LDLR SMAD1 TBX3 KIF1B DCN CD40 ID1 FBXW7 TFAM ILK CCNB1 REN CCL5 PDSS2 GOLIM4 TPRKB KIRREL1 ENTPD5 PAX6 SLC37A4 JAG1 SERPINE1 CD34 BPHL UCHL1 MMP10 S100A8 IL9 MT-CO1 IL2RA IDUA CCR5 DBH CLCNKB CCN2 ITGB6 MMP7 AKT3 FABP1 WDR19 ITGA3 NOS1 MDH2 FOS IL12A NUP205 ACTC1 MYH6 EGR1 EZR GAPDH CASP3 VCL CYP11B2 MFRP PRTN3 CD2AP MEFV PTAFR CDK1 INPP5B CDK4 APOC2 COL8A2 COL1A2 AMBP NPPA CDK2 YAP1 CCN1 WWC1 FGF9 IRF6 PDLIM5 NR3C1 MAPK1 C3 ARSH FOXO1 LAMC1 GSTZ1 BSND CLCF1 JUN ALB NPNT SMARCA1 ITGB1 MMP1 MAGI1 CLCN4 HMOX1 SMARCA2 JAK3 FAM47E SCARB2 CFB DDAH2 CAV1 SMAD4 NUMBL FCGR3B IL15 COQ8B COX5A PLA2R1 PLXNA1 F2R LIMS1 PTPRO HSPA5 SGPL1 CDK5 PLEC PPARA CASP9 NARS2 SPI1 PDLIM1 EDN1 FMOD RARA EPAS1 H3C14 ITGB3 APRT SLC12A1 FTH1 NPHS2

Column: bsr-40-bsr20192920.nxml--Gene_Name
Genes (122): CYP1B1 CTRB1 CHRNA2 PPARD CREB1 PSMD3 CCR7 HMOX1 FOS GABRA1 CHRM2 ACHE CD80 SLC6A4 NCOA2 IFNG CHEK1 GSK3B AKT1 CD1A PRKCA GSTM1 PLA2G4A JUN NR1I2 SCN5A ADH1C ADRB2 AR PYGM ADH1B PTGS2 ESR1 AHR CDKN1A BIRC3 ADRA2A KCNH2 CHRM3 C3 CD163 HAS2 NCOA1 VCAM1 STAT3 CYP1A2 PTGS1 TIMP1 CYP3A4 ADRA1A PGR CD40 MAPK14 CHRM4 ALOX5 PON1 CYP1A1 AHSA1 ADRB1 PPP3CA ADRA1B STAT1 CHRM5 TP63 MAP2 NR3C2 CCNA2 CD86 SLC6A3 MAOA RXRB KDR VEGFA OPRD1 CD14 GSTP1 PPARG IL4 OPRM1 SLC2A4 GRIA2 NOS2 ESR2 CASP3 MCL1 CD274 F7 SELE NR3C1 MAPK8 PLAU RELA ICAM1 RXRA MAOB BAX DIO1 MMP1 CASP8 CXCR4 GSTM2 LTA4H AKR1C3 CASP9 LYZ SLPI VTCN1 TNFSF15 EPHB2 CHRM1 IL23A INSR CXCL8 BCL2 SLC6A2 IL2 NR1I3 AKR1B1 IKBKB ADRA1D MMP9 PRSS1
